Gene lists read by software from the paper's tables and supplementary files (Rummagene). Names were converted to human gene symbols, whatever the organism studied; row order is not kept.

Genes (7): AXL, CMKLR2, CMTM1, CYP24A1, DLX5, LY6D, PLAGL1
Column: v1.xml-Table_2-Gene

Paper: PMC9010378
